Paper: PMC3853331
Gene lists read by software from the paper's tables and supplementary files (Rummagene). Names were converted to human gene symbols, whatever the organism studied; row order is not kept.

Column: pone.0082449.s004.doc-0-Gene_name
Caption: subsequently performed as described [16]. The primers for the target genes are listed in **Table S1**  The sequences of gene-specific primers used for qRT-PCR. (DOC)  Click here for additional data file
Genes (16): GAPDH, IL10, KLF1, KLF10, KLF11, KLF15, KLF16, KLF3, KLF4, KLF5, KLF6, KLF7, KLF9, PYCARD, TNF, TNFSF12
